Paper: PMC5001587
Gene lists read by software from the paper's tables and supplementary files (Rummagene). Names were converted to human gene symbols, whatever the organism studied; row order is not kept.

Column: supp_gkw316_nar-00764-z-2016-File011.docx-2-Unnamed_0
Caption: SUPPLEMENTARY DATA
Genes (185): ABCA1, ABCA4, ABCB1, ABCB11, ABCB4, ABCB5, ABCB6, ABCB7, ABCB8, ABCC1, ABCC10, ABCC12, ABCC2, ABCC3, ABCC4, ABCC5, ABCC6, ABCC8, ABCC9, ABCG1, ABCG2, ADH1A, ADH1B, ADH1C, ADH4, ADH5, ADH6, ADH7, AHR, ALDH1B1, ALDH4A1, ALDH5A1, ALDH6A1, ALDH9A1, ARNT, CEBPA, CEBPB, CYB5A, CYB5B, CYB5R3, CYP17A1, CYP19A1, CYP1A1, CYP1A2, CYP1B1, CYP24A1, CYP26A1, CYP26C1, CYP27A1, CYP2A13, CYP2A6, CYP2A7, CYP2B6, CYP2C19, CYP2C8, CYP2C9, CYP2D6, CYP2E1, CYP2F1, CYP2J2, CYP2S1, CYP3A4, CYP3A5, CYP4A11, CYP4B1, CYP4F11, CYP4F2, CYP7A1, CYP8B1, DPYD, EPHX1, EPHX2, FMO1, FMO2, FMO3, FMO4, FMO5, FOXA3, GPX7, GSR, GSTA1, GSTA2, GSTA3, GSTA4, GSTA5, GSTCD, GSTK1, GSTM2, GSTM3, GSTM4, GSTO1, GSTO2, GSTP1, GSTT2, HNF1A, HNF4A, JUN, MGST2, MGST3, MTARC1, MTARC2, NAT1, NAT2, NCOR1, NNMT, NR0B2, NR1H2, NR1H3, NR1H4, NR1I2, NR1I3, NR3C1, PNMT, POR, PPARA, PPARD, PPARG, PPARGC1A, RXRA, SLC10A1, SLC10A2, SLC13A1, SLC13A2, SLC13A3, SLC15A1, SLC15A2, SLC16A1, SLC19A1, SLC22A1, SLC22A10, SLC22A11, SLC22A13, SLC22A14, SLC22A15, SLC22A16, SLC22A17, SLC22A2, SLC22A3, SLC22A4, SLC22A5, SLC22A6, SLC22A7, SLC22A9, SLC27A1, SLC28A1, SLC28A2, SLC28A3, SLC29A1, SLC29A2, SLC2A4, SLC2A5, SLC5A6, SLC67A1, SLC6A6, SLC7A5, SLC7A8, SLCO1A2, SLCO1B1, SLCO1B3, SLCO1C1, SLCO2A1, SLCO2B1, SLCO3A1, SLCO4A1, SLCO4C1, SLCO5A1, SLCO6A1, SULT1A1, SULT1A3, SULT1B1, SULT1C2, SULT1E1, SULT2A1, SULT2B1, TPMT, UGT1A1, UGT2A1, UGT2B11, UGT2B15, UGT2B17, UGT2B28, UGT2B4, UGT2B7, VDR, XDH
